Paper: PMC13682629
Gene lists read by software from the paper's tables and supplementary files (Rummagene). Names were converted to human gene symbols, whatever the organism studied; row order is not kept.

Column: RA-OLF-D6RA06085D-s001.pdf-2-Unnamed_0; RA-016-D6RA06085D-s001.pdf-2-Unnamed_0
Genes (7): C2, C12orf57, C4A, C3, C9, C7, C6
